Paper: PMC13125257
Source: Rummagene, which extracts columns of genes from supplementary tables. Genes are given as human symbols even where the study used another organism, and not in the table's order.

Column: 41598_2026_44332_MOESM3_ESM.xlsx-Sheet1-Disulfidptosis
Genes (907): ABCC12 ABCG1 ACACB ACADVL ACAP2 ACOT2 ACSM5 ACTB ACTN4 ACTR1A ADAM15 ADAM17 ADAM22 ADAMTSL3 ADD1 ADGRA3 ADGRB3 ADGRL4 ADM AEN AFAP1 AFF1 AFF2 AFTPH AGBL3 AGXT2 AK5 AKAP14 AKIRIN1 AKT2 ALDH3A2 ALKAL1 AMACR AMPD1 AMZ2 ANGPTL6 ANKHD1-EIF4EBP3 ANKLE2 ANKRD16 ANKRD39 ANO8 ANOS1 ANTXR1 ANTXR2 AP1G1 AP1M1 AP3B1 APBA1 APEX2 APIP APOL4 APRT AQP6 AQR ARC ARHGAP12 ARHGAP31 ARHGEF7 ARL3 ARSD ART1 ASB10 ASB6 ASB9 ATAD3A ATG13 ATP1A3 ATP5IF1 ATP5MG ATP5MGL ATP5MK ATP6AP1 ATP6V0A2 ATP6V1A ATP7B ATRX ATXN1L B2M B4GALT3 BACH2 BANF2 BBOF1 BCAS3 BCL2L2 BCLAF1 BFAR BHMT2 BPI BTG2 C12orf75 C16orf96 C1orf74 C20orf202 C7orf57 C8B C9orf72 CA11 CACFD1 CACNA1C CALB1 CAPSL CAPZB CASP14 CBY3 CCDC149 CCDC158 CCDC184 CCDC30 CCDC61 CCDC70 CCL7 CCL8 CCM2 CCNC CCNE1 CCT5 CCT6A CD200R1 CD2AP CD79A CDC23 CDC25B CDC42BPA CDK18 CDKN2AIP CDT1 CDYL CENPH CENPI CENPL CENPO CENPW CEP15 CEP192 CEP295 CEP85L CEPT1 CER1 CERS3 CERT1 CES3 CFAP100 CFAP157 CFAP418 CFAP65 CFAP73 CFDP1 CGREF1 CHD1L CHLSN CHRNA5 CHST4 CIB4 CIMAP3 CIMIP2A CIRBP CISD1 CLDN18 CLIC5 CLIP2 CMAS CNIH4 CNTNAP1 CNTRL COG2 COG5 COL4A3 COPE CORO1C CORO2B CPM CPZ CRCP CSNK2B CST7 CST9L CTBP1 CTIF CTLA4 CWC22 CXCL13 CYB561D1 CYB5B CYLC1 CYLC2 CYP2R1 DAZAP1 DCAF13 DCLRE1C DCN DDI1 DDIT4 DDN DDX1 DDX5 DDX52 DEFB108B DEFB119 DEGS1 DET1 DHODH DHRS11 DHRS13 DHX15 DIP2B DIS3L DIS3L2 DIXDC1 DND1 DNMT1 DOK4 DPP7 DPPA5 DPYS DSTN DTNB DYNC1H1 EBI3 EBLN1 EBP ECI1 EDF1 EFCAB7 EFCC1 EGFL6 EID1 EIF3F EIF4B EIF4EBP3 EIF6 ELF2 ELL3 ELMO3 EMILIN3 EML6 ENDOV ENGASE EPM2AIP1 ERVV-2 ESPNL EVI2B EXOC1 EXOC7 EXT1 F7 FABP12 FAM120B FAM124A FAM161A FAM163B FAM186A FAM186B FAM217A FAM219B FAM86B1 FAM89B FANCG FBXL2 FBXL20 FBXW10B FBXW11 FBXW12 FBXW5 FDXACB1 FEM1A FEM1C FGF3 FIMP1 FLNA FLNB FMC1 FMO3 FNDC11 FNDC3B FOLR3 FOSB FOXP4 FRG1 FUBP1 FZD1 GABPB2 GABRG3 GALNTL6 GAPT GAR1 GARNL3 GATA5 GATD3 GDAP2 GDI1 GDPD1 GDPD3 GEMIN2 GGA3 GINS1 GLO1 GML GNAT2 GNG12 GP9 GPC1 GPR61 GPR88 GPX4 GRAMD1A GRB2 GRHPR GRN GRPEL1 GSK3B GSTA5 GTF2E2 GTF2F1 GTF2H1 GTF3C3 GYS1 H2AC20 H2AC4 H2AC7 H2BC14 H2BC3 H3-3B H3C1 H3C2 H3C6 H4C1 H4C16 HACL1 HCAR3 HCN1 HDGFL1 HEXB HEXD HIGD2B HLA-B HLCS HM13 HNRNPA1 HNRNPR HOXA2 HOXB13 HOXD9 HS3ST3A1 HS6ST2 HSP90AB1 HSPB7 HYCC1 ICOSLG IDH2 IFI27L2 IFI35 IFI44 IFNA7 IFT88 IGF2BP2 IGF2R IGSF9 IL1RAP IL2 IL6ST IMPG2 INF2 INHBC INPP4A IPO9 IQCK IQGAP1 IQGAP2 ISG20 ITGAE ITGB4 ITGB8 ITPA IWS1 JDP2 JKAMP JUN JUP KATNAL2 KATNBL1 KBTBD4 KCNJ6 KCNMB2 KCTD19 KDR KGD4 KIAA0232 KICS2 KIF18A KIF7 KLF1 KLF3 KLHL10 KLHL11 KLHL28 KRCC1 KRT222 KRT72 KRT73 KRT78 KRT83 KRTAP10-4 KRTAP10-9 KRTAP20-3 KRTAP4-3 LACC1 LAIR1 LAMTOR1 LAPTM5 LAX1 LEFTY1 LEPROTL1 LHFPL3 LILRA2 LIPH LIX1 LMO7 LMOD1 LONRF1 LPCAT3 LRBA LRP5 LRPPRC LRRC10 LRRC32 LRRC7 LRRK1 LSM4 LSM5 LSM7 LTA LTB LYPD3 LYPD4 M6PR MACO1 MAGED1 MAP1LC3B MAP2 MAP3K1 MAPK8IP1 MAS1L MAT2A MBOAT1 MBOAT2 MC4R MCPH1 MDP1 MED12 MED16 MED25 MEGF8 METTL13 MGAT2 MICU2 MIMS1 MIP MLLT10 MMD2 MPND MPZ MROH2B MRPL4 MS4A13 MSANTD2 MSH3 MSH6 MSX1 MTHFS MTMR2 MTMR4 MTPN MTRES1 MTURN MUC22 MXD3 MYH10 MYH14 MYH9 MYL6 MYOZ3 MYPN MYRIP NALF2 NAPB NAV1 NCAPH NCBP3 NCKAP1 NDST1 NDUFA11 NDUFS1 NECAB2 NECAP1 NEK11 NFATC4 NFIC NGLY1 NIFK NIPSNAP2 NKRF NKTR NME2 NMNAT2 NOB1 NOL4L NOL8 NOP10 NOP16 NPC1 NPTN NRARP NRBP1 NRF1 NRROS NSF NSMF NT5M NTN1 NUBPL NUP133 NUP43 NUTF2 NXT1 OBP2A OCA2 OLFM1 OPRPN OR10AD1 OR1A1 OR1G1 OR1N2 OR2M5 OR51I2 OR52N1 OR6C74 OR8B12 OR9Q2 OSCAR OSCP1 OSGIN2 OXSM P4HA3 PAK1IP1 PAPSS1 PARD3 PCDHGA5 PCLO PCYOX1 PDAP1 PDC PDCD6 PDE5A PDLIM1 PDZK1 PELI2 PEX12 PEX14 PEX16 PEX5L PEX6 PF4 PFDN2 PFKFB3 PGLYRP4 PGRMC2 PHGDH PIGK PIGL PIGW PIK3CD PIK3IP1 PKD2 PKIA PKIB PLAAT1 PLD2 PLD3 PLEKHA5 PLEKHO1 PLPBP PLSCR4 PMVK PNN PNPLA1 POFUT1 POLE2 POLR1B POLR1D POLR2C POMZP3 POU4F1 PRELID1 PRKACA PRKAG2 PRKCSH PRKD1 PRKG2 PRMT3 PROX1 PRPF3 PRRG1 PSD3 PSMA6 PSMB4 PSMB6 PSME1 PTGES3L-AARSD1 PTGR2 PWP2 PYM1 R3HCC1L RAB2A RAB32 RAB37 RAB4A RAB9B RABL3 RAD23B RADX RANBP3 RAP1B RAVER1 RBBP7 RBM34 RBMS2 RBMX2 RD3L REC114 REG3A RER1 RESF1 RETNLB RFC2 RFWD3 RGS6 RNASE13 RNASE2 RNF14 RNF220 RNF26 RNF32 RNPS1 RPL36A RPLP0 RPN1 RPP14 RPRD1A RPS11 RPS12 RPS21 RPS3A RRM2 RRP1 RRP12 RSPH3 RTF1 RTL5 RUVBL2 SACK1E SAP30BP SARM1 SAT2 SAV1 SAXO5 SBF2 SCAMP4 SCGB3A2 SCN11A SCN2B SCRN1 SDE2 SDR42E1 SEC14L6 SECISBP2L SEMA3D SEMA5B SERPINA3 SERPINA4 SERPINB1 SERPINE2 SERPINE3 SESN1 SFI1 SFN SGCD SH2D2A SHISA6 SIAE SIRT7 SKA1 SLAIN2 SLC17A3 SLC1A6 SLC25A23 SLC25A38 SLC29A3 SLC35E3 SLC35G2 SLC39A5 SLC3A2 SLC46A3 SLC52A2 SLC6A1 SLC7A11 SLC7A6OS SLC8A3 SLCO1C1 SLFN14 SMAD4 SMIM9 SMYD2 SND1 SNN SNRK SNRPB2 SNX10 SNX12 SOAT2 SPATA21 SPCS2 SPHKAP SPINT3 SPO11 SPTSSA SQLE SRRM5 SRSF6 SS18 ST6GALNAC3 STAM2 STAT3 STK16 STK17A STK3 STK32C STMN3 STMN4 STPG2 SULF1 SUPT16H SYCP1 SYNE2 SYT5 TADA2A TAF9 TAGLN TAL2 TAPT1 TARM1 TAS2R41 TAX1BP3 TBC1D13 TBC1D14 TBX18 TCEA3 TCEAL9 TCF20 TCF4 TCTN3 TEAD2 TEX47 TFAP2C TGFBR2 TGIF1 THAP12 THSD7B TIMM17B TLE4 TLN1 TM2D2 TM2D3 TM9SF4 TMC4 TMCO5A TMED1 TMED4 TMEM101 TMEM102 TMEM168 TMEM177 TMEM219 TMEM270 TMEM41A TMEM44 TMEM88 TMEM97 TMPRSS11D TMPRSS3 TMPRSS4 TMX2 TNC TNFAIP2 TNFRSF17 TNMD TNN TNPO3 TNRC6B TNXB TOMM22 TOMM5 TOMM6 TOX4 TPI1 TRA2A TRAF1 TRHR TRIB1 TRIM47 TRIM69 TRPT1 TSACC TSR1 TSSC4 TTC17 TTC4 TTF2 TTLL11 TTLL2 TWIST2 TXN TXNDC9 TXNRD1 TYROBP UBAC1 UBAC2 UBE2D2 UBE2E1 UBE3C UBL4B UBP1 UBR4 UBXN2A UCHL1 UCMA UGDH UNC50 UQCRB URB2 USP18 USP19 UTP25 UTS2B VBP1 VCP VPS18 VPS35 WDFY1 WDR20 WDR44 WDR7 WDR70 WDR87 WFDC1 WFDC3 WFDC8 WNT9A XPOT YARS1 YPEL1 ZBED4 ZBTB44 ZBTB8A ZC3H7B ZCCHC14 ZCCHC4 ZDHHC23 ZDHHC4 ZEB1 ZFP30 ZFP62 ZFP90 ZFTRAF1 ZMAT1 ZNF10 ZNF155 ZNF160 ZNF180 ZNF181 ZNF182 ZNF20 ZNF221 ZNF23 ZNF280A ZNF280D ZNF296 ZNF317 ZNF407 ZNF419 ZNF446 ZNF449 ZNF484 ZNF506 ZNF543 ZNF547 ZNF565 ZNF606 ZNF639 ZNF653 ZNF678 ZNF691 ZNF697 ZNF749 ZNF766 ZNF865 ZPR1 ZRANB1
